Paper: PMC4136852
Gene lists read by software from the paper's tables and supplementary files (Rummagene). Names were converted to human gene symbols, whatever the organism studied; row order is not kept.

Column: pone.0105171.s009.docx-0-Target_gene
Caption: Primer sequences for isolated mouse hepatocytes. (DOCX)  Click here for additional data file
Genes (6): ALB, CDH1, CYP1A2, CYP3A4, GAPDH, GJB1
